Paper: PMC13580208
Source: Rummagene, which extracts columns of genes from supplementary tables. Genes are given as human symbols even where the study used another organism, and not in the table's order.

Column: v1.xml-Table_1-HGNC
Genes (15): AMFR, CSNK2B, ECHS1, EMC4, FBXW4, MPO, MYEF2, NDST1, NQO2, PER3, PRXL2B, PTRHD1, SACK1H, TSHZ3, WDR41
